Paper: PMC4257759
Gene lists read by software from the paper's tables and supplementary files (Rummagene). Names were converted to human gene symbols, whatever the organism studied; row order is not kept.

Column: iid30002-0141-sd1.docx-1-Gene
Caption: Figure S1. Asthma age-of-onset distribution. The range of age-of-onset was from 2 to 72 years of age (N = 1085).Figure S2. Variation in asthma age-of-onset within significant environmental exposure groups.Table S1. Asthma and allergy questionnaire items selected for analysis.Table S2. Single nucleotide polymorphisms selected for gene-by-environment interaction.Table S3. Frequency of individual and pairs of exposures in the study cohort.Table S4. Associations (P-value) between pairs of environmental exposures.Table S5. Analysis of heterogeneity of effect between sexes for early life environmental exposures on asthma age-of-onset.Table S6. Analysis of heterogeneity of effect between the two study types for early life environmental exposures on asthma age-of-onset
Genes (17): IKZF4, IL6R, SMAD3, IL33, PBX2, GSDMA, BTNL2, IL33R, IL2RB, LRRC32, TSLP, NOTCH4, IL18R1, CDK2, HLA-DOA, SLC30A8, TSBP1
